Paper: PMC8012062
Source: Rummagene, which extracts columns of genes from supplementary tables. Genes are given as human symbols even where the study used another organism, and not in the table's order.

Column: elife-64522-supp3.xlsx-a-Unnamed_0
Caption: that of NEUROD1 in WT network was being caused by ELF3 in group A (**Supplementary file 3a**)  Frequency distributions for reduced SCLC network.(a) Steady-state frequency distribution for asynchronous Boolean update of network for genes corresponding to GROUP A and ELF3. (b) Steady-state frequency distribution for asynchronous Boolean update of network for genes corresponding to GROUP A only. (c) Steady-state frequency distribution for asynchronous Boolean update of network for genes corresponding to GROUP B only. (b) Steady-state frequency distribution for asynchronous Boolean update of network for genes corresponding to GROUP A only. Steady-state frequency distribution for asynchronous Boolean update of network for genes corresponding to GROUP B only. Steady-state frequency distribution for asynchronous Boolean update of network for genes corresponding to GROUP B and ELF3
Genes (22): ASCL1, ATF2, CBFA2T2, CEBPD, ELF3, ETS2, FLI1, FOXA1, FOXA2, INSM1, KDM5B, LEF1, MYB, OVOL2, PAX5, PBX1, POU3F2, SOX11, SOX2, TCF12, TCF3, TCF4

Column: elife-64522-supp3.xlsx-b-Unnamed_0
Genes (21): ASCL1, ATF2, CBFA2T2, CEBPD, ETS2, FLI1, FOXA1, FOXA2, INSM1, KDM5B, LEF1, MYB, OVOL2, PAX5, PBX1, POU3F2, SOX11, SOX2, TCF12, TCF3, TCF4

Column: elife-64522-supp3.xlsx-c-Unnamed_0
Genes (10): BHLHE40, KLF4, MITF, MYC, NFKB1, REST, SMAD3, TCF7L2, TEAD4, ZEB1

Column: elife-64522-supp3.xlsx-d-Unnamed_0
Genes (11): BHLHE40, ELF3, KLF4, MITF, MYC, NFKB1, REST, SMAD3, TCF7L2, TEAD4, ZEB1

Column: elife-64522-supp1.xlsx-b-Unnamed_0; elife-64522-supp1.xlsx-c-Nodes
Caption: Ising model and 220 initial conditions (for results corresponding to 225 initial conditions, see **Supplementary file 1a**)  Frequency distributions for SCLC network.(a) Frequency distribution for asynchronous Boolean update of WT SCLC network using Ising update with 220 and 225 initial conditions over three replicates. (b) Steady-state frequency distribution for top 20 states of binarized RACIPE simulation of the network. (c) Node summary of single-edge perturbation of wild-type SCLC network
Genes (33): ASCL1, ATF2, BHLHE40, CBFA2T2, CEBPD, ELF3, ETS2, FLI1, FOXA1, FOXA2, INSM1, KDM5B, KLF4, LEF1, MITF, MYB, MYC, NEUROD1, NFKB1, OVOL2, PAX5, PBX1, POU3F2, REST, SMAD3, SOX11, SOX2, TCF12, TCF3, TCF4, TCF7L2, TEAD4, ZEB1
